Gene lists read by software from the paper's tables and supplementary files (Rummagene). Names were converted to human gene symbols, whatever the organism studied; row order is not kept.

Genes (18): MMP23B, MMP8, MMP27, MMP13, MMP17, MMP28, MMP9, MMP3, MMP16, MMP15, MMP24, MMP10, MMP12, MMP2, MMP14, MMP26, MMP20, MMP7
Column: fonc-13-1195426.nxml--MMP
Caption: besides, high serum MMP-1 showed a trend for short overall survival (14, 15) ( **Table 2**)  Analyses of MMPs expression in lung cancerMMP-1MMP-2MMP-3MMP-7MMP-8MMP-9MMP-10MMP-11MMP-12MMP-13MMP-14MMP-15MMP-16MMP-17MMP-19MMP-20MMP-21MMP-23MMP-24MMP-25MMP-26MMP-27MMP-28

Paper: PMC10520958
